Paper: PMC13516292
Gene lists read by software from the paper's tables and supplementary files (Rummagene). Names were converted to human gene symbols, whatever the organism studied; row order is not kept.

Column: v1.xml-Table_1-Formulations
Genes (8): ATP5PF, F10, F2, F3, F5, F7, F8, F9
